Paper: PMC11637235
Source: Rummagene, which extracts columns of genes from supplementary tables. Genes are given as human symbols even where the study used another organism, and not in the table's order.

Column: pone.0311854.s002.xlsx-3_WC1_1_Comparison_with_P-val-Gene_Symbol
Genes (877): TAPBPL, STRADB, KLHL6, IKZF4, TGM2, DCAF5, AP3M2, EPPK1, PDCD6, CDC25B, CACNA2D2, KIAA0513, BCS1L, SLC7A6OS, FUS, BBS7, SMC6, TSSC4, ROCK1, GALNT7, IKBKE, SEMA6C, TLR6, GABARAPL1, GBP5, SYDE1, RCC2, SUFU, NUCB1, BEGAIN, SLC35A2, GRK2, TAP2, HERC5, TOB1, CAPN5, FOXP1, FAM219B, PELI1, NLRX1, ARL8A, TCEAL1, SH2D3A, SALL2, LRRC46, CRELD2, KDM1B, DTX3L, CREM, RAB29, LACC1, ARRB2, NFE2L3, ATOSB, SLC16A14, ETF1, MBOAT1, ETS2, TAP1, PLEKHH2, CRACR2B, ARHGAP27, ARHGAP39, RIPOR3, FAM241A, GADD45B, BCL2L11, PYCR1, SLC25A44, LGMN, CXCL8, F2RL1, CNP, PIM2, RRS1, PRMT1, PRKAA1, ATF6, GALT, SPEF2, FCGR3A, FASLG, CBX8, ICOS, LMO7, NLRC5, BTG3, CCND2, ACY1, RIPK2, RCE1, GINS2, STXBP5, CCDC181, HDAC1, IMPACT, CHST11, TNFSF10, NFKB2, AGO4, RALGDS, PLIN2, CDC14B, BACH2, TPRKB, TANK, CENPV, WARS1, KCTD12, GRAMD1A, PDPN, STIP1, RELA, F3, CNTFR, SGPL1, FOSL2, POLD3, ABCA13, TAGAP, SMARCA2, MAX, RPP38, DDX3X, INTS6, SDS, WNK4, IL1RN, RHOC, ELK4, LPCAT2, GIT2, MYO1G, HABP4, ACSL3, F2R, CANT1, NAA15, PIAS1, DTX1, PDXP, CDH20, JAM2, UBALD2, ST6GALNAC2, IL6, KLF3, FBXO36, KIF3C, BATF3, RAB33B, CCDC69, LCAT, GGTA1, FXYD4, SORL1, APCDD1, NR4A3, TTC39B, TNFRSF18, TNFSF11, GRAMD4, MAN1A1, SUN1, RPA1, CHSY1, MAF, PTPN1, SACK1D, XYLT2, ITPRIPL1, IER3, PRDX2, TEX264, DNMT3B, MNMIP1, RBL1, RORA, NFKBIE, SGSH, STX11, CHAD, SLC25A53, SYVN1, SLC35B1, FZD7, AEN, CCL2, MOGS, FNDC4, SOBP, BCL2L1, MYBL1, CNTN2, RNF157, BFSP2, NOS2, PROKR1, PLIN3, OGDH, PLA2G15, DENND4C, SCRN1, ZHX2, CALCOCO1, CERS6, UBR7, DBP, CDKN1A, RAB11FIP1, GPR31, LRRC8D, CXCL3, HIVEP1, CISH, ATF2, SUB1, AMZ2, CHST3, RBBP8, IL15RA, NARF, INSIG1, POLR2A, SPTBN1, SYNGR2, PDE4D, NFE2L2, NUDT9, TAF4B, APOL3, ING1, PDCD1LG2, MGLL, DRAM1, HIVEP2, SURF6, SLC12A4, NIPAL1, ABHD14B, ASNS, DIXDC1, P2RX5, MYC, CSF3, MVB12B, PIANP, SLC39A8, SUN2, RCN2, RBMS1, ISG20, MOV10, METRNL, RUBCNL, RAB11FIP4, ELL2, THBS1, DEF6, SESN2, STAT1, FAS, GTPBP2, PLEKHA3, SATB1, TGFBI, ANKRD33B, PTGDR2, AXL, DDX39A, NEDD4, IMPDH1, SOCS6, OSM, CHST10, LAPTM4B, RYBP, RFC5, ABO, GIPC3, CCL20, MAN1C1, CASP2, ADM, IL13, SNX30, NLRC3, CELA1, NFKBIZ, NR1D1, LTA, SERPINE3, CABP1, PSMA5, MYO1F, HIP1R, RAMP2, TNIP1, PLAUR, ACKR3, GKAP1, PLAT, TSEN54, GPR132, TNFSF13, SLA, CD72, RBFOX3, RELB, PRDM1, CDKN1B, ACADS, VDR, AP1AR, PAK6, PSMB9, NCF1, SEH1L, KYNU, SLC39A1, ZNF710, IL26, PAK1, GRWD1, FUNDC1, SERPINB2, SEC23B, SMIM1, ZNF18, SGPP1, CCDC86, SESN1, IL2RA, MPP7, PINX1, EIF4A1, MTA2, STT3A, NEK6, TASL, PTGS2, MAGEE2, RIC1, ABCB9, CDA, FUBP1, ATP23, PAK3, XG, TBC1D22A, CARS1, SH2D3C, TLR4, IFNGR2, POLD4, EHMT2, CD164, LTB, NMT1, VMP1, PIM1, LAP3, AP4S1, UTP15, SLC35E4, GFRA3, MMD, PITPNB, TRIM38, TOGARAM2, POLB, SCD, IL16, TSPYL4, FAM171B, ACTA2, CEP43, MTDH, SSH2, YES1, RBPMS2, FRMD6, PTPN2, RASAL3, AGPAT4, EPHB4, TTC3, NXPE3, CGAS, PTPN6, FAM131B, RAP1GAP2, IFIH1, TIFA, EGLN3, COL8A2, GNPTAB, N4BP2L1, TRAF3IP2, GCNT4, NT5DC3, VCPIP1, FMNL1, DENND3, HERC6, ADM5, CCL3, LONRF1, MEPCE, PDK1, BAZ1A, UPP1, CXCL10, SAMD9, DOK2, ADD3, MEX3B, INSRR, SEMA7A, LGALS12, MINDY2, TNF, STARD8, TH, BZW2, SLC30A1, OTULINL, SMOX, FABP5, PCSK1N, PDIA6, UBE2L6, GRAMD2B, TARS1, MPZL2, SERPINB9, CXCL2, LDHA, UBA7, JADE2, PDK2, TK1, GYG1, NFKBIA, PTGDR, BBOF1, PRDX3, PHF20, GYG2, RPS6KA1, UBTF, STARD13, MCL1, BAG3, CTSC, IER5L, GBP4, RPS6KA5, L2HGDH, CXCL5, ARHGAP4, STAT5A, TENT5C, ID2, ABHD2, DPF3, GATA3, VXN, HM13, IL1B, CHD1, AACS, TREX1, SOCS1, RASGEF1B, VEGFA, CD2AP, RSAD2, MARCKS, SLC37A3, RAB33A, CSTB, IFI35, NAB1, NLN, BCL2A1, DDX27, IRF1, MX2, ISG20L2, USP37, NOLC1, CD274, SBNO2, PTPN7, TGM3, IFI16, CORO1B, SDAD1, IL23A, SERTAD1, FAM217B, MEFV, SLC7A6, RNFT2, IL22, ACOXL, PQBP1, KANK2, CFB, AGO2, MRTO4, GPR155, TAB2, TXNDC5, OPTN, CMPK2, PLXNA1, FNDC3B, PSTPIP1, AVPI1, ABCG1, MARK2, TRAF3, LINGO3, SLC25A23, MFSD12, CYBC1, AHRR, EIF4G1, JUNB, PPP1R16B, RPF2, CCDC102A, PARP12, DUSP2, PSMA3, WDR25, CASP8, ZNF362, UBTD1, COMMD7, JAML, CDHR5, E2F1, ADSS2, BUB1, LPIN2, ZNF654, NCK2, RGS10, ARAP2, TNFAIP3, IDH3A, ZMYND12, SLC60A1, UBE2W, FNBP1, ATG9A, GIMAP8, IRF4, CD48, ANKLE1, PSD4, FAM241B, YPEL2, TNFRSF11A, PPP2R3C, IL2, FAM78A, GADD45G, CASP4, PSMB4, MTHFD2, TRIM37, PSMA2, SMIM13, TDRD7, RGS14, CASP9, RNF144B, IFNAR2, ABCD1, GATA1, SLC2A3, NXN, KCNT1, SYNE3, RHOF, IRF7, SOD2, CARD19, CCR8, LMAN1, ZDHHC5, BCL3, PARP9, PALM2AKAP2, RHOU, CXCR5, NIFK, POLR1G, IL12RB2, TRIM21, NUDC, ADAMTS7, TMEM140, PGPEP1, CBS, DCTPP1, PITPNM1, RIPOR1, PARP14, C1QTNF6, IRF8, ABTB2, RASD1, TGIF2, DENND2D, BATF2, ZFP36L1, CDCA7, VCL, TEAD3, CDK5, RBM15B, TNFAIP6, CYTH4, GPX4, CEP83, IKBKB, MANBA, FIP1L1, IGSF8, ACTG2, PPP1R3D, PAMR1, PDE7B, HYCC1, TNIP3, PSMB10, DENND5A, UTP4, UBD, TRANK1, RIN2, STAMBP, P4HA1, GALNT12, GSTM1, TNIP2, ANO6, CDC42BPG, GALNT6, TFE3, MARCHF2, NUAK1, BTBD1, SMIM32, IVNS1ABP, NLRC4, STK3, AGFG2, AFDN, DHX58, EPAS1, CXCL16, CPT1A, EDN1, LHFPL2, GABPB1, TOE1, TRAF1, NAMPT, DCSTAMP, JAZF1, FAM167A, TMEM268, RIPK1, DNAJB11, MAP3K20, MVP, THADA, CEP68, RNF19B, PIK3R6, TP53, CCR4, RND1, RAPGEF1, TMEM134, ERN1, HDAC4, UAP1L1, RNF19A, TBC1D2B, PARP11, TRIP10, OSCP1, C1QL3, SFXN4, ZMYND15, RSL1D1, DBN1, KLHL3, TET1, GEMIN4, ARHGEF2, MAFF, IL7, STAT3, KIF13A, BCL2L12, CUL1, ABHD14A, IL17F, PMS2, SLC27A2, QTRT2, HBQ1, CYTIP, CREB3, ADGRE5, ALDH3A2, RNF8, ACSF2, IFNAR1, DNAJC21, ADCY7, CEP250, GPX3, MT2A, BTG2, ETV6, NUMBL, ETV3, MAST3, CCL4, STAT2, CDKN2AIP, EVI2A, CSF1, LGALS3BP, ARID5A, RAB19, CDC42EP1, PPP5C, SPOCK2, ATP10D, FARP2, RNF182, PPM1K, ABCB6, NOCT, MKRN1, ITGB3, SNRK, P2RY10, CYTH1, TIMELESS, ARHGAP9, RNF125, PLGRKT, CCR6, PHB1, ZMIZ2, FAM89B, PTX3, COPG2, SLC25A33, BIRC3, TBXA2R, BMP6, IFNG, CD69, SOCS3, ZFPM1, RBM28, ARID5B, RABGAP1L, RAB37, CSF2, PLEKHA7, INPP5D, ZDHHC23, ISG15, KAT2A, RGS1, ICAM1, DGKA, TCFL5, JMJD6, NMI, MAP2K3, RUNX3, SAMSN1, SLC66A2, TWIST2, MAP2K6, PPP1R15A, BCL6, TRIB3, SOS2, ZBTB2, RCOR2, RTP4, PIM3, MS4A3, TIPARP, SLC26A11, MKNK1, SLC22A23, NFKB1, CXCL9, INPP5F, EIF2AK3, GPR65, HDAC5, EPSTI1, PSME2, CEP78, MCM7, IDH1, FITM2, IL1A, CNNM2, TCAF1, ABHD4, CHRNE, CFAP45, VWA7, ERBB3, RBM20, FBXL3, LIF, ATP2B1, B3GNT3, DNPEP, STAT5B, BHLHE40, NYNRIN, SPX, RNASEL, CCL8, POC1B, FASTKD4, NFKBIB, SLC27A1, MKNK2, ADAMTSL4, QRICH2, IL17A, SEMA4B, CIB2, RRM2B, LIMK2, REC8, LSP1, TRAF4, BATF, HOMEZ, LRP4, YPEL3, CDK17, VPS26C, ARHGAP28, ZNF239, KIF22, MANF, DNMBP, PAF1, ILDR2, RAB20, SRGAP3, PLEKHA6, PDLIM2, IRF9

Column: pone.0311854.s002.xlsx-4_WC1_1_Comparison_FC_P-val-Gene_Symbol
Genes (110): ICOS, LAP3, FAS, SH2D3A, CDC42EP1, STARD13, CSF1, C1QTNF6, TRIP10, GFRA3, CD274, SBNO2, CDH20, ACTG2, BATF, CCL4, STAT1, LIF, CXCL9, ARHGAP28, RBM20, TLR4, IL13, CSTB, MT2A, SMIM1, FOSL2, CXCL10, SOBP, WARS1, TNIP3, BCL3, PAMR1, ADM5, IL17F, PALM2AKAP2, APCDD1, CXCL5, PLIN2, IFNG, TNFSF10, TH, RUNX3, IRF1, GPR31, PTGS2, CDA, SOD2, PRDM1, PLAT, BATF3, ISG15, METRNL, DCSTAMP, FABP5, IL1B, SERPINB2, IRF4, ACKR3, ARID5A, SDS, ICAM1, STX11, CCL20, TNFRSF18, RELB, IL6, RGS1, CISH, MPP7, GBP5, VDR, EGLN3, SLC60A1, RNF182, CCL3, FCGR3A, IL2, BMP6, SOCS3, PDPN, OSM, ACTA2, GATA1, STARD8, CDKN1A, TNFSF11, IL17A, AHRR, NFKB2, TGM2, CSF2, GINS2, SOCS1, SERPINB9, CCL8, ADM, CD69, IL12RB2, ISG20, RTP4, CFB, RHOC, PIM1, CXCL8, IL22, TNFRSF11A, PTX3, RNF157, IL1A

Column: pone.0311854.s003.xlsx-3_WC1_2_Comparison_with_P-val-Gene_Symbol
Genes (1166): SLC2A3, FBXO36, BTG3, IL13, BIRC3, ASAP2, FNDC3B, WTAP, SUN2, FNBP1, PSD4, ADGRE5, RNASEL, RGS14, BBC3, PCSK1N, GYG1, IL6, PSMB9, EGLN3, CHSY1, SEMA7A, VMAC, CDKN1A, STARD8, TEX264, RNF182, ABTB2, DCAKD, CAPN1, TPM1, TRAF3, POLD3, REX1BD, SPOCK2, BYSL, RTP4, CPNE7, SCLY, BHLHE40, GSTP1, OPTN, TBC1D22A, RNF19A, MAFF, RSAD2, AKIRIN1, STRADB, NFE2L2, PLEK, FAM89B, SHC1, SIVA1, GPR132, NFE2L3, ABHD17C, MTHFD2, NFKB1, SLC7A6, PITPNB, UBR7, PDXP, PRMT5, SLC39A1, SH3TC1, TTC3, SPTBN1, RPP38, CCL2, SLC39A8, MAGEE2, ERI1, KIAA1671, SOBP, PARP12, NR4A3, DCLRE1A, TMEM134, ERN1, HNRNPH2, HDAC5, ARAP2, PGAP2, ICAM1, SYNGR2, MEPCE, WEE1, POLR2C, SAT1, CASP9, PIM3, TBC1D10C, GID4, LAPTM4B, ALCAM, TNFSF13B, PIM2, SORL1, ETV6, DPF3, RIPK1, ETV5, SULT2B1, FAAP20, IFI35, CCR4, STAT2, RABGAP1L, DIXDC1, PIEZO1, TMEM143, SGPP1, FMNL1, SUFU, DBP, ERBB3, MCEMP1, STXBP1, RBFOX3, MBP, NT5DC3, JUNB, RRP36, SH2D3C, RAMP2, ATAD3A, SATB1, AKNA, CYTH4, SFXN4, CD274, STX6, PLGRKT, IKZF4, PTPDC1, CLIP2, TRIB3, ZHX2, YPEL2, SOCS3, AP1AR, FUBP1, AEN, FCGBP, GABPB1, FCGR3A, SUB1, IFIH1, HEPACAM, PINX1, P4HA1, LTB, APOL3, EPHB1, INPP5F, NLRP3, UBE2W, LAP3, METRNL, CACNA1S, CARD9, SMAD9, TASL, MAPKAPK2, ATP10D, NIPAL1, TENT5C, AGO2, NCK2, ISG20L2, REXO2, NUAK1, BCL2L11, ARID5A, DTX3L, SESN2, TCTN1, NMT1, TSHZ1, SYNGAP1, PSMA1, NFKB2, TNFRSF18, ADAMTS7, MPZL2, HIF1A, DLL1, LRP4, TAP1, ECE2, HAGH, POLB, KCTD12, MPP7, SMC6, NARF, PALM2AKAP2, TSPYL4, UBD, NEDD4, CCDC160, IFNAR1, TOE1, MCL1, ARHGAP4, NOLC1, HPGD, BBS7, DEF6, RRM2B, LINGO3, SLC66A2, STAT5B, CA5B, LY6D, NDUFAF4, COPG2, TAGAP, NLRC3, FLT1, AEBP1, MAP4K2, MOV10, CHRNE, MOGS, SUN1, DNM1, SLA, CXCL8, ADIPOR2, BAG3, TNFRSF11A, CPT1A, IL1R2, MT1E, NKIRAS1, TMEM268, CASP3, SURF4, CARS1, TANK, TARS1, MANBA, PQBP1, ST6GALNAC2, P2RX5, ANGPTL6, ISG15, QTRT2, YES1, ACTA2, CXCL9, ERF, SLC26A11, SSH2, HSPA14, LCAT, ZMYND15, NUP210, DDX3X, PRKAG1, CCDC69, RIPOR3, HERC6, CD72, PDE4B, FUNDC1, CHAD, DOLPP1, MKNK1, METTL6, CD164, STK3, RIPOR1, GRAMD2B, ACP5, DNAJC12, RIN2, MAP2K6, PRKAA1, MARK2, ZNF362, AP3M2, SLC25A44, IFNAR2, PLXNA1, IRF9, SNTG2, MYO1G, WDR77, DDX39A, RPTOR, STT3A, PRODH, EIF2AK3, PARP11, DNA2, TGM2, GEMIN4, ARHGAP23, PTGDR2, NUCB1, BCL3, GGTA1, CEP250, TBCE, IRF8, PRDX2, FOXP1, RCC2, E2F1, CD83, CYGB, RAD18, PDIA6, JADE2, RNFT2, NAB1, RBM20, GZMA, SLC12A2, SPPL2A, BSPRY, RFX5, DBN1, TAPBPL, TH, SMIM13, RYBP, EIF4G1, SCRN1, OGDH, IL1R1, CFB, IL22, EIF1B, TTLL5, USP37, TNFAIP3, TK1, SNRK, EPSTI1, GADD45G, SLC22A23, CDA, TGM3, RCOR2, RGS16, LIMK2, PTBP1, MPHOSPH10, BAK1, ITGB5, RRAS2, PDLIM2, WNT10A, WARS1, IL17A, MAP3K20, ETV3, MCM7, GRWD1, TRIM46, VAMP2, KCNAB2, PDE4D, PTGS2, NMI, ELL2, CBX8, TRANK1, IFNGR1, USP50, MCRIP2, LIMD2, ZNF398, RPS6KA5, NR3C1, TCFL5, NME3, ECE1, IL12RB2, ITGB3, PARP9, NAV1, FAM171B, BZW2, TCAF1, TNIP2, PVR, CYSRT1, RBL1, CDCA7, ETS2, SERPINB2, SUCO, SLC60A1, TAF4B, CXCL5, TBC1D2B, RHBDD1, CCDC181, SIRT6, CDKN1B, SOCS1, FNDC4, ANO6, ARMC2, ATG9A, MYO1F, SLC12A4, UTP4, FAS, CEP43, GATA3, DPEP2, GSTM1, PRDM1, CSF1, RAB19, ADM, TBXA2R, EXOSC5, CALCOCO1, CREM, RAP1GAP2, ACY1, LPCAT2, SGSH, YIF1A, SUGT1, CBX4, CASP4, MMEL1, TOR2A, F2R, EIF5B, MCOLN2, ACKR3, AGAP2, CACNA2D2, KIF22, SEPTIN4, FAM131B, WDR25, TNFAIP6, GPD1L, TFE3, TRAF1, ADSS2, GLCCI1, NUDC, SMOX, TBC1D4, CEP78, IRF1, RBBP8, CHCHD5, KIT, RNF144B, TEAD3, MTA2, LPIN2, EDN1, XYLT2, PODNL1, IDH1, OSBPL1A, MFSD12, AMZ1, ZBTB4, RAB33A, SPATC1, IL15RA, RGS19, GTPBP2, PSME2, VDR, F2RL1, CYTH1, SLC6A6, DCPS, VMP1, SMARCA2, TNIP1, PLCL2, DRAM1, ZNF395, IL10, CTLA4, RBPMS2, EHMT2, GPBP1, TP53, MKNK2, TNFSF10, NLRC5, TMEM51, DNAJC4, SEMA6C, CANT1, IMPDH1, MARCHF2, GALT, INSIG1, JAM2, TMEM164, AKAP14, RNGTT, AFDN, DNAJB6, LRRC8D, BCS1L, IL1A, AMPD3, SEH1L, TGFB3, THADA, MFAP2, SAMD9, PELI1, FAM241A, SLC27A2, FAM107B, PSMB10, KAT2B, TDRD7, PSMB4, SHANK3, NCF1, CLIC4, RIPK2, SLC27A1, MRPS16, MYC, ILDR2, SOCS6, RPA1, ATF6, VXN, RBM28, PPP5C, TTC39B, RHOU, SNRPG, CERS6, KLHL6, BCL2A1, MAF, FASTKD4, CYTIP, RAB11FIP4, ABCG1, ITGA4, BRCC3, CEP68, CCR8, REC8, EVI2A, IRF7, ABHD2, RAPGEF1, SLC37A3, TAP2, KIF3C, NLRX1, FARP2, ITPRIPL1, ZBTB16, TRAF4, IVNS1ABP, IDH3A, ILK, CHCHD4, IFNG, ADCY7, EIF3I, HSP90AA1, ALAD, PIM1, SRD5A3, ACADS, KDM3B, LGALS12, RAB3A, ATOSB, ZMYND19, CSF2, GIMAP8, FAM110A, SLC25A53, ARHGAP45, UBE4B, PHC1, PLEKHH3, ASB2, TNF, RHOC, IRAG2, GPATCH4, P2RY10, CD69, MEX3B, LMAN1, DGKZ, SLC7A5, TRIP10, EMILIN2, POLR1G, SLC25A33, TGIF2, PAK6, CRELD2, RYR1, GIPC3, STAT1, TSSC4, TM7SF3, ZFP36L1, THAP8, IL17F, TLR6, INTS6, RAB11FIP1, BCL2L12, CENPV, PARP14, PPP1R3D, GPR155, SRGAP3, RNPEP, AGO4, RNF8, DUSP19, LIF, MBOAT1, TNIP3, HSPH1, PXMP4, GPX3, PPP2R5D, B4GALT2, PPP1R13L, RELB, TPST2, SLC30A1, BTBD2, OSCP1, ZDHHC8, TET1, SOS2, IDO1, RUBCNL, CDC14B, TRAF3IP2, OSM, HIVEP1, JAML, NDFIP2, PSMA5, NOTCH1, TIMELESS, NUMBL, TLR4, PDE7B, FAM217B, CXCL16, CASP8, PPIA, TAF15, SPIRE2, CDK17, SDS, FOSL2, DCSTAMP, MRTO4, NOC3L, ISG20, ACBD6, CNNM2, MRTFA, PLEKHH1, MTDH, RHOF, ZFHX2, PDK1, MAN1C1, WSB2, CCL22, GABARAPL1, PTGDR, ACTG2, IFI16, BCL6, IL1RN, SCN1B, FAM167A, CLASP2, SLC1A5, ZC3H12D, CBX6, ARHGAP39, RNF125, ARL13B, ACSF2, SYDE1, SRSF9, CDH20, DNPEP, IL10RB, ACSL5, MAX, NFKBIZ, CCT6A, CRYBA4, LAMC1, DENND2D, ID2, N4BP2L1, SGTA, SNX30, DENND4C, RPS6KA3, TNFSF13, L1CAM, KLF3, ACBD5, ABCB6, PLEKHA3, CHD1, STAMBP, RETN, DYRK2, KAT2A, IL2, MVP, RBMS1, GPR31, LZTFL1, ANKRD16, TTC13, CENPS, STXBP5, PNO1, DNMBP, ATF2, GRAMD1A, ITPRIPL2, CRACR2B, PDK2, MRPL23, PTX3, ING1, TSEN34, LDHA, CNTN2, TMEM140, GBP4, RAB37, ALDH3A2, CREB3, SLC35A2, CDCA5, BCL9L, SERTAD1, RAB29, FAM219B, DENND3, CDC25B, CHD9, ABO, RBM15B, KLF2, LRRC8C, CCL3, IER3, LARP7, INSRR, NOCT, NYNRIN, ASNS, FOXO3, PNPLA2, GADD45B, HIVEP2, CLIP4, ABCD1, MNMIP1, ZDHHC23, MS4A3, TAB1, PIK3R6, ST3GAL5, ETF1, CDC42EP1, CASP2, DDX54, ARHGAP9, FMNL3, BMP6, PRPF31, PIK3CB, MARCHF3, SH2D3A, NAA15, OTULINL, SFPQ, ABR, CCL4, SNX21, CD2AP, ELP5, SLC25A30, APCDD1, IL2RA, GPRASP1, PTPN2, CCDC86, SYNJ2, IL16, KCNH3, ELK4, TNFRSF9, EHBP1L1, TIFA, SLC6A1, PHF20, PHB1, ANKLE1, STAT5A, SLC35B1, MKRN1, SWAP70, STX10, THBS1, GPRIN3, RSL1D1, CCT5, KIAA0513, ARHGAP27, SHPK, PLIN3, NUDT9, PLAT, SDAD1, GRAMD4, GBP5, ABHD14A, RASD1, CEP83, GRK2, NFKBIA, ARID5B, DNAJC21, NFKBIE, ACOD1, STMN3, IFNGR2, FIP1L1, PDCD1LG2, RRS1, PITPNM1, DENND5A, STARD13, ZFPM1, SBNO2, ABHD4, HERC5, FRMD6, ACOXL, HIP1R, UBALD2, SALL2, MIDEAS, SEMA4B, UBA7, CISH, ZW10, RNF19B, PPP1R16B, CCND2, AMZ2, PPM1K, ABCC1, UAP1L1, ABHD14B, LONRF1, GALNT6, GPX4, MLLT6, ZNF652, RPS6KA1, TSEN54, IKBKB, PLAUR, TBX21, EIF4A1, TRAF3IP3, FITM2, RGS1, HM13, CARD19, CCL8, AGFG2, GATA1, AP4S1, SDC4, SPX, L2HGDH, IL6ST, MANF, AMOT, SEC23B, UPP1, DHX58, PAMR1, IMPACT, LTBP3, SYNPO, STEEP1, SYNE3, EIF6, TIPARP, KPNA1, BTG2, SLC25A16, MAP3K1, MEFV, SQSTM1, BCL2L1, NEK6, TWIST2, PSTPIP1, LHFPL2, CYBC1, MAP2K3, CNP, SEMA3G, MTMR12, RELA, CHST11, GKAP1, ANKRD33B, MARCKS, NXN, MGLL, NIPSNAP3A, ABI2, PPM1F, GPC1, CXCL2, ACAD10, BACH2, SOCS7, PLA2G15, SLC2A4RG, VSIR, EIF4E, KANK1, GINS2, GALNT12, CNOT12, ARRB2, ADM5, STK17A, GNL1, KYNU, SLC16A14, F3, TBXAS1, SERPINB6, PLEC, PSMA2, B3GNT3, NOP58, BTD, PTPN1, RNF157, TAB2, SSNA1, IL23A, ATP23, TNFSF11, TNRC6C, PDPN, LSP1, PTRH2, ROCK1, NAMPT, CDKN2AIP, PPFIBP2, CHEK1, HGFAC, BCCIP, IGF2, RBM38, SBK1, EHHADH, ADD3, POLR2A, DCAF5, RAP1A, DNAJB11, EPPK1, VEGFB, SMIM32, BUB1, TMEM151B, HVCN1, UBTD1, CABP1, BATF3, IL17REL, ABHD6, SPATA2L, TXNDC5, MVB12B, POLD4, CXCL10, CTSC, ARHGAP30, IPCEF1, SERPINB9, CIB2, CSTB, MAST3, KIF13A, NUPR1, NIN, CCBE1, BABAM1, UQCR11, JAZF1, CRTAP, MYBL1, MX2, HYCC1, BCORL1, EPAS1, TBC1D9, TCEAL1, CDC42BPG, PLEKHA6, SAMD10, MAN1A1, DAAM1, CHST3, ADAMTSL4, HNRNPF, TPRKB, GFRA3, PTPN6, DOK2, PGAM5, IRAK2, SH3PXD2A, ICOS, GAMT, FABP5, SMIM1, SAMSN1, LGALS3BP, LGMN, NR1D1, POC1B, TMBIM1, SURF6, SOWAHD, NFKBIB, HBQ1, SELENOP, BAZ1A, PDCD6, CORO1B, MT2A, STAT3, GNPTAB, FAM78A, TRIM21, CCL20, IRF4, HIRIP3, INHBA, PRDX3, INPP5D, SLAMF8, CCR6, PSMG2, ZMIZ2, DOK7, LRRC46, CDADC1, FBXO30, CXCL3, RASGEF1B, METTL1, GTPBP8, LAYN, BATF2, SNX20, RXRB, PALM, FUS, BEGAIN, AHRR, GALNT7, PLEKHH2, SOD2, CD27, RALGDS, VWA7, PPP2R3C, RFC5, PDE4DIP, CGAS, VCL, RASAL3, PROKR1, FARSA, CTSF, STX11, PSMA3, DTX1, NKRF, NIFK, VCPIP1, MRPL15, TMEM196, POLR2B, BCL9, PTPN7, MMD, RILPL1, NXPE3, PAF1, RUNX3, BTBD1, AHR, COMMD7, STIP1, CXCL12, ODC1, PIAS1, ZYX, AGPAT4, KCNN1, KRT17, IL3RA, HOMER3, GGT5, UBE2L6, TUBG2, DNAI7, IL1B, PUS7, PRMT1, LTA, CD48, BATF, HDAC1, CBS, TNFRSF6B, PLIN2, GCNT4, CCDC102A, CD163L1

Column: pone.0311854.s003.xlsx-4_WC1_2_Comparison_FC_P-val-Gene_Symbol
Genes (137): PLEKHH2, BCL3, CD274, ADAMTSL4, CCDC102A, PRDM1, RGS16, CXCL3, TNFSF11, MPP7, KYNU, CCL3, CFB, CXCL5, RNF157, CSF1, LIF, BMP6, IL17F, SLC22A23, PAMR1, MS4A3, EPPK1, PCSK1N, PLIN2, STAT1, ZMIZ2, SOCS1, TGM3, ICAM1, TRIP10, TXNDC5, LAP3, RELB, FCGR3A, PTX3, IL17A, RGS1, RBM20, PIM1, MEFV, CDKN1A, IL15RA, IL1RN, SULT2B1, STX11, STARD8, MAFF, ISG15, CCL2, IL17REL, SERPINB2, IL13, WARS1, DPF3, TH, NFKB2, CCL8, SLAMF8, CSTB, SOBP, IRF8, IRF1, CSF2, NR4A3, CXCL8, SDC4, SLC39A8, IL12RB2, ADM5, IRF4, BATF, ISG20, SBNO2, TLR4, TNFRSF11A, CREM, PDPN, CDA, GFRA3, CXCL10, GINS2, TGM2, RHOC, TNIP3, METRNL, ADM, STARD13, POLR1G, RUNX3, IFNG, IL6, CDC42EP1, TNFSF10, CDH20, CD69, CISH, AHRR, VDR, SERPINB9, SH2D3A, CCL22, ACTA2, IL1A, MT2A, SLC60A1, CXCL2, EDN1, PTGS2, JAM2, AMPD3, OSM, ADAMTS7, BATF3, SDS, IL2, RETN, JUNB, THBS1, IL22, GPR31, RNF182, CCL4, TNFRSF18, MCEMP1, ICOS, EGLN3, GATA1, DCSTAMP, SOD2, FAS, F3, CCL20, FOSL2, APCDD1, IL1B, SOCS3

Column: pone.0311854.s004.xlsx-3_Overlapping_DEGs_with_P-val-Unnamed_0
Genes (770): CNNM2, COMMD7, SDS, P2RY10, CCL20, RUNX3, CNP, GBP5, TRAF4, CCDC181, MAST3, FNDC4, FUBP1, BTG2, SMARCA2, ETV6, CRACR2B, ZMYND15, UBALD2, CEP78, BATF, CDH20, SOD2, RTP4, HYCC1, RRM2B, RIN2, CXCL16, PRDX2, HDAC5, ETV3, ADAMTS7, BAG3, CEP250, STARD13, PLIN3, ELK4, ADM5, PSTPIP1, ADAMTSL4, GATA1, OPTN, BCS1L, STK3, PTPN6, ICOS, ASNS, LHFPL2, LIF, LDHA, UAP1L1, ARHGAP9, PLGRKT, GPR31, HERC6, ARID5A, HBQ1, GALNT12, CABP1, EPPK1, CDC14B, NCF1, SSH2, EVI2A, GNPTAB, FUNDC1, AP1AR, SLC60A1, DENND3, CCR4, IDH3A, CALCOCO1, ETS2, MNMIP1, ERN1, ARID5B, CHST11, STXBP5, ADGRE5, DRAM1, LONRF1, CACNA2D2, PRMT1, RNF125, CERS6, INSRR, ROCK1, TENT5C, RABGAP1L, CDK17, MTA2, SLC16A14, EPAS1, CBX8, CCR6, CHD1, SMOX, FAS, CXCL5, PTPN2, SURF6, MARCKS, RBL1, ABCG1, GRAMD4, RASD1, CD274, SNX30, TAF4B, LRRC8D, POLD3, SH2D3C, CEP68, ABHD14B, ISG20, ATF2, IMPDH1, TBC1D2B, SLA, SDAD1, IFI35, SYNGR2, NFKBIZ, SMIM13, PSMA2, NAMPT, TARS1, ADM, IRF9, DNAJC21, NUDC, TET1, TRAF3IP2, SOCS3, IFNG, CDKN2AIP, SCRN1, CD164, MTHFD2, ACOXL, PPM1K, TRIB3, NAA15, CXCL2, EHMT2, MANF, BBS7, TNIP1, PSMA5, IRF8, AP3M2, HIVEP2, GIMAP8, HDAC1, CNTN2, DEF6, RAB11FIP4, TNIP2, NMI, TDRD7, IL17A, MAFF, RHOC, IFNGR2, SFXN4, FITM2, GEMIN4, TRIP10, CXCL10, CCL8, BCL2L1, RHOF, IL6, PDIA6, CHRNE, CREB3, RCOR2, DHX58, PELI1, TAP2, SEH1L, TNFSF10, FARP2, REC8, HIP1R, IFIH1, ID2, NUCB1, PITPNM1, INTS6, PIM3, MARK2, GPX3, FAM219B, PSMB9, GKAP1, PTX3, ARAP2, CASP4, STT3A, STAT3, ARHGAP27, SLC25A53, ITPRIPL1, FAM131B, GALT, CDC42BPG, UBA7, EIF4G1, TAPBPL, LPCAT2, CCR8, NUAK1, LRP4, STAT1, GRWD1, SGPP1, ACTA2, NFE2L3, FAM89B, CEP83, GBP4, NEK6, MAP2K3, MOGS, XYLT2, AHRR, TIPARP, TLR6, PDPN, RNF8, PIM1, SERTAD1, CDCA7, HERC5, IFI16, MFSD12, BHLHE40, PSMA3, PTPN1, CASP8, THBS1, RUBCNL, VMP1, UPP1, CGAS, DTX3L, RBMS1, RAB19, STAT2, PARP9, SOCS6, ZFP36L1, OSCP1, ICAM1, ABTB2, MAP3K20, WDR25, CHST3, PIM2, SMIM1, UBE2W, SYNE3, IDH1, BIRC3, EDN1, RFC5, PDK1, SEC23B, AGPAT4, BCL3, BTG3, PLAT, EGLN3, CEP43, FAM241A, SLC39A1, KCTD12, GCNT4, FOXP1, FUS, RIPOR1, SLC25A33, TIFA, RSL1D1, PITPNB, CSF1, AFDN, CCDC69, ABO, SGSH, SLC27A1, PSME2, TPRKB, RAB11FIP1, ACKR3, AMZ2, PAK6, GALNT7, SAMD9, TNFRSF18, PDK2, UBD, SLC37A3, IL2RA, CD2AP, AGO4, TGM3, MT2A, INPP5F, STIP1, RBBP8, PRDM1, KLF3, BMP6, VCL, PDCD1LG2, CFB, YPEL2, NMT1, FIP1L1, CPT1A, SATB1, CENPV, NR4A3, CYBC1, CBS, FBXO36, POC1B, EIF2AK3, MAX, COPG2, STARD8, MVB12B, WARS1, RYBP, BATF2, UTP4, KLHL6, PSD4, TBXA2R, IL13, SOS2, ALDH3A2, TRANK1, TNIP3, ETF1, JUNB, TNFSF11, CDA, BCL2L11, LMAN1, RGS14, GATA3, ABCB6, SPTBN1, MS4A3, DBN1, NT5DC3, LCAT, SLC2A3, NLRC5, RNF182, TGIF2, MCL1, ATP23, PLXNA1, NUDT9, SEMA6C, MCM7, CDC25B, DENND5A, PTGDR, SLC25A44, JADE2, RASAL3, CCDC86, PARP12, TIMELESS, CYTH1, TNFAIP3, MGLL, MOV10, ANKRD33B, NFKBIA, SALL2, MAN1C1, SH2D3A, BCL2L12, TNFRSF11A, PROKR1, ATG9A, TCEAL1, TMEM134, RNFT2, SRGAP3, GTPBP2, TAGAP, TTC39B, CDC42EP1, GADD45B, LAPTM4B, CCL4, NUMBL, PDXP, STRADB, PARP11, MRTO4, MKRN1, GPR132, METRNL, SEMA4B, NOLC1, MBOAT1, SUN2, GPX4, JAM2, NLRC3, ANO6, CD48, P2RX5, TCAF1, EIF4A1, TMEM140, RAB33A, SERPINB2, CREM, IRF4, APOL3, CSTB, B3GNT3, NR1D1, PSMB10, MAP2K6, SUB1, TWIST2, HIVEP1, SERPINB9, MYO1G, RASGEF1B, NARF, MYBL1, CRELD2, SUFU, SEMA7A, ABHD14A, IER3, SUN1, ISG20L2, ARRB2, QTRT2, POLR1G, PLA2G15, ATP10D, IFNAR1, FASTKD4, PIK3R6, P4HA1, RPP38, THADA, POLD4, SYDE1, CYTIP, NYNRIN, TBC1D22A, FCGR3A, L2HGDH, DDX3X, ACTG2, CD69, TEAD3, CHSY1, DENND4C, PDE7B, BATF3, RBPMS2, PLIN2, PLEKHA6, IL15RA, RPA1, RELB, NIPAL1, PPP1R3D, MVP, KIF3C, MPZL2, CARD19, ZDHHC23, FAM167A, GABPB1, GADD45G, NFKBIB, CTSC, LIMK2, PLAUR, CDKN1B, ARHGAP4, FNBP1, DNPEP, IMPACT, DENND2D, IL12RB2, NXPE3, KIF13A, IL2, DPF3, DNAJB11, GPR155, OTULINL, VDR, F3, KIF22, FAM217B, NCK2, NLRX1, CARS1, NIFK, TP53, TH, ATF6, VCPIP1, ZHX2, PRKAA1, TAB2, LTA, RBM28, YES1, TGM2, PRDX3, CXCL8, BCL6, LPIN2, FABP5, ACADS, SORL1, TNFSF13, DIXDC1, CSF2, TSSC4, GRK2, RCC2, MKNK2, LAP3, SPOCK2, STX11, ST6GALNAC2, TRIM21, CCDC102A, CXCL9, FAM78A, CASP9, RPS6KA5, BEGAIN, FNDC3B, MARCHF2, N4BP2L1, PDE4D, RRS1, E2F1, RHOU, ADSS2, RBM15B, RIPK1, TCFL5, IRF7, RGS1, PPP2R3C, POLB, GABARAPL1, RIPK2, LGALS3BP, CORO1B, ADD3, PDCD6, DBP, UBTD1, EPSTI1, TMEM268, TOE1, TASL, SLC39A8, IL1B, DOK2, LINGO3, TTC3, UBR7, TRAF3, TXNDC5, KYNU, DDX39A, SLC35A2, CIB2, PHF20, SLC12A4, SBNO2, RIPOR3, ABHD4, AGO2, SLC35B1, NEDD4, NAB1, RPS6KA1, HM13, LRRC46, STAT5B, GGTA1, ILDR2, NFKBIE, RELA, IVNS1ABP, ABCD1, F2RL1, OGDH, PPP1R16B, IFNAR2, RNF19A, RSAD2, PTPN7, FMNL1, IL22, GRAMD2B, PARP14, BUB1, MTDH, SOCS1, FRMD6, CCL3, ARHGAP39, NOCT, PIAS1, ABHD2, MEX3B, BTBD1, MYO1F, FOSL2, ZNF362, SESN2, SLC22A23, IL17F, OSM, AEN, SNRK, PDLIM2, IKZF4, PALM2AKAP2, MKNK1, MX2, GFRA3, INPP5D, GALNT6, RBFOX3, CCND2, FAM171B, DNMBP, TNFAIP6, GINS2, ING1, POLR2A, NFE2L2, BACH2, MYC, PAF1, PINX1, PSMB4, RAMP2, INSIG1, TSEN54, BZW2, MEFV, SLC30A1, RNF157, RNF19B, TK1, GIPC3, PCSK1N, PLEKHH2, TLR4, IL1A, MAGEE2, F2R, MMD, MEPCE, JAML, UBE2L6, PQBP1, TFE3, VWA7, ADCY7, MAF, SMC6, TEX264, LSP1, SOBP, RNF144B, AP4S1, PHB1, NFKB1, IL1RN, CD72, CHAD, ZFPM1, PAMR1, CANT1, RALGDS, SMIM32, RBM20, VXN, SLC7A6, SAMSN1, RAB37, CASP2, SLC26A11, USP37, KIAA0513, STAT5A, RAP1GAP2, ISG15, CISH, DCAF5, BCL2A1, CXCL3, PTGDR2, IL16, LGMN, AGFG2, SPX, DCSTAMP, NXN, ZMIZ2, PPP5C, TRAF1, RAB29, IKBKB, ELL2, TNF, ITGB3, MANBA, TANK, ANKLE1, NFKB2, CCL2, DTX1, CYTH4, APCDD1, ATOSB, MAN1A1, GRAMD1A, KAT2A, TSPYL4, IL23A, GYG1, BAZ1A, CDKN1A, JAZF1, ACY1, RAPGEF1, SLC66A2, LGALS12, MPP7, STAMBP, RNASEL, LTB, ACSF2, GSTM1, ERBB3, IRF1, PTGS2, TAP1, PLEKHA3, SLC27A2

Column: pone.0311854.s004.xlsx-4_Overlapping_DEGs_FC_P-val-Unnamed_0
Genes (98): RNF157, RGS1, ICOS, CCL20, ISG15, GINS2, TH, EGLN3, IL1A, CDH20, SOCS3, MPP7, CCL4, IL6, CISH, TGM2, CD69, RNF182, TRIP10, STX11, CD274, SOCS1, IL1B, IL12RB2, GATA1, PIM1, CCL3, IL13, TNFSF11, TNIP3, IL17F, IL2, PDPN, ICAM1, BMP6, ISG20, OSM, BATF3, SLC60A1, RELB, MT2A, CSTB, BCL3, TNFSF10, IRF1, TLR4, ADM5, AHRR, ADM, CSF2, METRNL, CCL8, CFB, LAP3, LIF, SOBP, IRF4, RUNX3, GFRA3, CSF1, FCGR3A, ACTA2, BATF, STARD8, APCDD1, DCSTAMP, CDC42EP1, WARS1, SOD2, CXCL10, IFNG, RBM20, SERPINB2, PTGS2, IL17A, PTX3, SBNO2, PRDM1, NFKB2, VDR, CXCL8, IL22, CDA, PAMR1, GPR31, SH2D3A, SDS, TNFRSF11A, CDKN1A, RHOC, FOSL2, TNFRSF18, STAT1, FAS, STARD13, PLIN2, SERPINB9, CXCL5

Column: pone.0311854.s005.xlsx-3_WC1_1vWC1_2_with_P-val-Gene_Symbol
Genes (53): MS4A1, HABP4, CD19, SCN3A, SLC35D2, SIGLEC10, ADAM11, SLC6A17, CHST10, FAM3B, TLR10, EPHX4, HHEX, DTX4, DNASE2, RASAL1, TRIM2, SEMA4B, WDFY4, FHL1, TRPM2, CR2, DIRAS2, NAPSA, CXCR5, ZBTB32, MMP28, B4GALT6, KLHL14, IQSEC1, FZD5, CD302, LGR4, POLD2, FCRL1, CD163L1, BLNK, HPGDS, KLHDC8A, BCL11A, FGD2, CD22, CERS4, NSG1, FOLR3, ARSJ, NRCAM, DENND5B, IRAG2, SOX5, BANK1, IL7, ERO1B

Column: pone.0311854.s005.xlsx-4_WC1_1vWC1_2_FC_P-val-Gene_Symbol
Genes (11): KLHDC8A, FCRL1, CD22, DTX4, SCN3A, LGR4, NRCAM, MS4A1, EPHX4, KLHL14, SLC6A17
